Paper: PMC11951682
Gene lists read by software from the paper's tables and supplementary files (Rummagene). Names were converted to human gene symbols, whatever the organism studied; row order is not kept.

Column: 12885_2025_13845_MOESM1_ESM.docx-0-Gene_marker
Genes (38): AHR ARG1 BCL6 CCR10 CCR3 CCR8 CD14 CD163 CD19 CD1C CD38 CD4 CD5 CD68 CD7 CD80 CD86 CD8A CD8B CLEC9A CTLA4 CXCR5 FOXP3 GATA3 HLA-G ICOS IL12RB2 IL27RA IRF4 KIR3DL1 LAG3 MPO NOS2 RORC STAT3 STAT6 TGFBR2 XCL1
